Gene lists read by software from the paper's tables and supplementary files (Rummagene). Names were converted to human gene symbols, whatever the organism studied; row order is not kept.

Genes (5): FZD7, LRP6, ROR2, FZD3, FZD4
Column: 12943_2024_2182_MOESM1_ESM.pdf-6-LRP5

Genes (5): LRP5, LRP6, FZD4, RYK, FZD3
Column: 12943_2024_2182_MOESM1_ESM.pdf-6-Unnamed_2

Genes (151): WFDC2, CDH1, LUM, FN1, MXRA8, SERPING1, DSP, GPX2, MYL9, PRSS3, HLA-DOB, CD79A, MS4A1, FCRLA, SMIM14, POSTN, TAGLN, NNMT, DERL3, LSR, SFTA2, TSPAN1, SERPINF1, S100A16, EPCAM, MUC1, KRT18, TPM2, COL5A1, CD24, COL5A2, FSTL1, RARRES2, MZB1, MMP2, LCN2, BANK1, PDZK1IP1, RAB25, S100A14, CALD1, S100P, ISLR, KRT19, GPRC5A, MAL2, AEBP1, C1R, ATP1B1, CD22, ARHGAP24, SFRP2, KLF5, TFF3, CD19, MEF2C, AGR3, PCOLCE, PRRX1, BLNK, MDK, CD79B, DCN, SFN, ERBB3, AGR2, CLDN7, VPREB3, COL6A2, NQO1, CTHRC1, JCHAIN, C19orf33, TACSTD2, SLPI, MUC13, COL1A1, KRT7, HERPUD1, PAX5, SSR4, CLDN3, LY9, TM4SF1, GSTP1, BGN, THBS2, CCDC80, SPIB, SULF1, COL12A1, IGFBP5, MFAP4, COL6A3, PRAC1, SPINK1, MGST1, FCRL1, ELF3, FBLN1, PHLDA2, PLPP2, SDC4, SERINC2, CDH11, FBN1, SPARC, C1S, TCL1A, KRT8, SPINT2, PERP, PIGR, BLK, IGLL5, CEACAM5, FCRL5, FXYD3, COL1A2, TNFRSF13B, TSPAN8, THY1, POU2F2, ANTXR1, CTSK, GNG7, TMC5, LGALS4, GDF15, ASPN, TNFRSF13C, CLDN4, EMILIN1, EFEMP2, SLC34A2, TMEM54, IFI27, COL3A1, DSG2, NKX2-1, NIBAN3, SMIM22, CEACAM6, PLPP5, COL6A1, FCER2, PHGR1, PPDPF, TNFRSF17, RALGPS2, POU2AF1
Column: 12943_2024_2182_MOESM2_ESM.xlsx-S2_177_Genes-ADAM28

Genes (103): ADAMTS12, DUSP23, NICOL1, MFGE8, TPD52, F3, BEX3, DYNLT1, PALMD, SOD3, HTRA1, ELN, VMP1, MMP14, SH3BGRL3, NME4, GMDS, ANXA2, OCIAD2, TTC3, SELENOS, CLMP, TFPI, NME1, EGR1, COL18A1, FMOD, PSMA7, ANAPC11, DNAJC15, RCN3, IGFBP4, SOX18, CNN3, CHCHD10, RAB11FIP1, AFDN, CALR, PABPC1, CERCAM, GADD45B, FBLN2, TMEM98, FAM162A, PPIB, VIM, CAV1, LRP1, IER2, CRABP2, EEF2, RUNX1T1, NIBAN2, FGFR1, CCT6A, TGM2, GUCY1A1, CTNND1, PFN1, NID1, PPP1R14B, ID4, PPIA, PDGFRA, CXCL1, MMRN2, UBB, PRDX4, FLNB, PDGFRB, S100A10, BST2, MYDGF, RAMP3, FRZB, CTNNB1, GGT5, TCEAL9, LRATD1, NDRG1, BTF3, ACTG1, ADAM9, APLP2, DKK3, FAP, XBP1, INHBA, SLC40A1, COX6C, EZR, PCDH17, RRBP1, LAMB1, RAB5IF, ACTN4, SPATS2L, PLS3, GSN, HSBP1, JUN, EIF5A, HSPG2
Column: 12943_2024_2182_MOESM2_ESM.xlsx-S3_109_Genes-MTDH

Genes (243): CTBP2, FAT1, HDAC2, LEF1, AXIN1, CDH9, TBL1Y, CDH20, PCDHGC4, SMAD4, CDH4, ARR3, PCDHA6, FZD10, ARRB2, PCDHGA5, CDH10, CDH11, MAP3K7, SMARCD3, CSNK1A1, HDAC3, PPP3R2, WNT10A, GNG4, EP300, HDAC1, PYGO2, PCDHGC5, NFATC3, CELSR3, PCDHB16, SMARCA4, SMARCA2, PCDHA5, PPP3CC, DACT1, PCDHA9, CSNK1A1L, PCDHB2, SIAH1, CSNK1G3, ITPR1, PCDHB13, TLE2, PPP2R5E, PCDHGC3, PCDHGA6, FZD6, GNAQ, EP400, PCDH19, CTNNA2, HLTF, PCDHGA3, PPP3R1, PCDHA8, GNG7, PCDH7, GNA15, WNT3, PCDHGA2, TLE5, PCDHB15, BCL9, PCDHGB2, ARRB1, SMARCE1, CTBP1, TLE1, BTRC, CELSR2, PCDHA13, CDHR2, SFRP4, GNB1, PRKCA, PCDHGB1, GNG12, PCDHB1, CDH17, NFATC4, WNT3A, ANKRD6, DVL2, TLE3, NLK, NKD2, CTHRC1, PRKCG, PLCB4, FZD8, PCDHGA1, PRKCD, WNT1, TCF7L1, CDH5, PCDHGA11, FZD1, FZD5, PCDHGB7, PCDH11X, SMARCC2, PRKCZ, CTNNAL1, CSNK1D, PCDHAC1, CTNNA3, WNT6, PCDHB5, TBL1X, NFATC2, PCDHA1, CDH7, CHD1L, CDH12, SMARCA1, PCDHB8, SAG, SMARCC1, PPP3CA, PCDH11Y, PRKCI, SMARCAL1, GNG3, SMARCD2, PLCB2, PCDHA7, PCDHA4, DCHS1, PCDHA11, KREMEN2, PRKCH, PPP2R5D, PCDHAC2, CDH23, PCDH9, SMAD1, CDH22, CDH8, PCDH20, CSNK2A1, PCDHA10, PCDHB10, SFRP5, FAT3, PCDH10, TLE6, TBL1XR1, GNG13, TCF7L2, NKD1, GNG5, GNB2, WNT5A, PPP2R5A, FZD9, CDH1, INO80, ARID1A, FZD4, GNG10, SMARCA5, FZD2, TLE4, ITPR3, PCDHB6, FAT2, LRP6, CDH16, SMARCD1, PCDHA3, PCDHB7, SFRP2, PCDH18, PCDHB12, PCDHB11, HELLS, WNT4, CDH19, GNA14, NFATC1, PLCB3, CSNK2A2, FBXW11, FZD7, PLCB1, PCDHGA10, GNG8, CDH6, CDH24, PCDH12, CDH2, SMARCB1, PPP3CB, PRKCQ, PCDHB14, PRKCB, CER1, CSNK1G2, SFRP1, WNT2B, PCDHGB6, WNT2, CDH15, CELSR1, KREMEN1, PPP2CA, PCDHGA7, GNB3, GNG2, PYGO1, PCDH8, DVL1, FRZB, GNA11, GSK3B, PCDHA2, CDH18, CDH13, PCDH15, WNT5B, PPP2CB, DVL3, ITPR2, PCDHGA12, CDH3, PCDHA12, FZD3, GNB4, LRP5, HDAC8, PCDHGB4, PCDHB3, CSNK2B, CTSK, SRCAP, PRKCE, CREBBP, PCDH1, PCDHGA8, PCDHB4, CDHR1
Column: 12943_2024_2182_MOESM2_ESM.xlsx-S4_DE_Gene_Lists-Fibroblasat

Genes (150): WNT7B, PRKACG, SFRP1, ROCK1, WNT5A, PRKX, CSNK1A1, FZD3, PPP3R2, WNT2, LRP5, DVL3, WNT16, CSNK1A1L, FZD9, LEF1, NFATC1, PLCB1, SENP2, NFAT5, PPARD, PRKCB, CCND3, FZD2, MAP3K7, JUN, BTRC, MAPK10, PPP3CA, MMP7, FZD8, WNT6, CTBP1, WNT8A, NFATC2, NKD2, CHD8, GSK3B, CREBBP, WNT8B, PPP2R5D, CAMK2B, CUL1, DVL2, SOX17, DAAM1, CCND1, AXIN2, WNT9B, NFATC3, MAPK9, EP300, RAC3, PLCB2, CSNK2A2, MAPK8, TCF7L2, SFRP2, TCF7, CAMK2G, SIAH1, FZD4, PPP2R5B, TBL1Y, TBL1X, WNT10B, DAAM2, FZD7, SFRP4, CSNK2A1, PPP2R1B, FRAT1, NLK, PPP2CB, RUVBL1, CHP2, SKP1, FZD10, CSNK2B, PLCB4, RBX1, CSNK1E, PPP2R5A, VANGL1, FBXW11, PPP2CA, PRKACA, WNT10A, NKD1, FRAT2, PRICKLE2, CAMK2D, PPP2R1A, CTNNBIP1, TCF7L1, PPP2R5E, DVL1, LRP6, WNT9A, WNT3, SMAD3, MYC, WNT11, PLCB3, PRKCA, CAMK2A, AXIN1, FZD1, TP53, PSEN1, PRICKLE1, VANGL2, FOSL1, PORCN, PRKACB, WNT7A, PPP2R5C, RAC1, WIF1, DKK2, PRKCG, SMAD4, RHOA, RAC2, SFRP5, CACYBP, CCND2, FZD5, FZD6, DKK1, ROCK2, WNT1, APC2, NFATC4, ANO3, CER1, WNT2B, SMAD2, CXXC4, CTBP2, TBL1XR1, PPP3CC, DKK4, WNT5B, PPP3CB, PPP3R1, CHP1, WNT3A, CTNNB1, WNT4
Column: 12943_2024_2182_MOESM2_ESM.xlsx-S4_DE_Gene_Lists-Epithelial

Paper: PMC11697158
